Paper: PMC10844682
Source: Rummagene, which extracts columns of genes from supplementary tables. Genes are given as human symbols even where the study used another organism, and not in the table's order.

Column: JCMM-28-e18111.nxml-TABLE_3-Gene_name
Genes (85): ABCA10, ADH7, ALB, ANG, ANXA1, APLP1, B2M, C4A, CAPG, CD163, CD5L, CDH4, CDH5, CFL1, CHI3L2, CHIT1, CKB, COLEC12, COMP, COTL1, CPN1, CPN2, CPQ, CPVL, CRP, CRYAA, CRYBA4, CRYBB2, CRYGD, CRYGS, CSTB, CTBS, CTSO, DPP7, DSC2, DSP, DST, EEF1A1, EPDR1, GNPTG, HABP2, HBD, HBG1, HPR, IDS, IL6, ITIH3, KRT82, KRT85, LAMB2, LAMC1, LBP, LDHB, MATN2, MST1, NAGA, NAGLU, NHLRC3, NID1, NID2, NRXN1, NTM, PCSK1N, PDGFD, PI16, PKM, PZP, S100A4, S100A8, SEMA3B, SEMA3F, SEMA4B, SERPINB3, SERPINE2, SERPINI1, SLITRK2, SNED1, STC1, STXBP5, TALDO1, TDP2, THY1, TKT, VASN, VIM
